Paper: PMC11496666
Source: Rummagene, which extracts columns of genes from supplementary tables. Genes are given as human symbols even where the study used another organism, and not in the table's order.

Column: 41467_2024_53531_MOESM4_ESM.xlsx-supplemental_figure_1-Unnamed_2
Genes (72): ADAM9, ANG, ANGPTL2, ANGPTL4, ATXN10, BCLAF1, BMP1, CAT, CCL2, CCL5, CCL7, CD59, CSF1, CTSB, CTSL, CXCL1, CXCL12, CXCL3, CXCL5, CXCL6, DCN, DKK1, DKK3, EGFR, FURIN, GLO1, GPX3, GSR, GSS, GSTO1, GSTP1, IGFBP2, IGFBP3, IGFBP5, IGFBP6, IL1R2, IL6, LANCL1, LIF, LUM, MIF, MMP1, MMP10, MMP14, MMP19, MMP2, MMP9, MT1X, NID1, NID2, PARK7, PDGFA, PDGFB, PDGFD, PRDX1, PRDX2, PRDX4, PRDX5, PRDX6, PXDN, SOD1, TGFB2, TGFBI, THBS1, TIMP1, TIMP2, TIMP3, TNFRSF12A, TXN, TXNL1, TXNRD1, VEGFA

Column: 41467_2024_53531_MOESM4_ESM.xlsx-supplemental_figure_1-Unnamed_11
Genes (71): ADAM9, ANGPTL2, ANGPTL4, ATXN10, BCLAF1, BMP1, CAT, CCL2, CCL5, CCL7, CD59, CSF1, CTSB, CTSL, CXCL1, CXCL12, CXCL3, CXCL5, CXCL6, DCN, DKK1, DKK3, EGFR, FURIN, GLO1, GPX3, GSR, GSS, GSTO1, GSTP1, IGFBP2, IGFBP3, IGFBP5, IGFBP6, IL1R2, IL6, LANCL1, LIF, LUM, MIF, MMP1, MMP10, MMP14, MMP19, MMP2, MMP9, MT1X, NID1, NID2, PARK7, PDGFA, PDGFB, PDGFD, PRDX1, PRDX2, PRDX4, PRDX5, PRDX6, PXDN, SOD1, TGFB2, TGFBI, THBS1, TIMP1, TIMP2, TIMP3, TNFRSF12A, TXN, TXNL1, TXNRD1, VEGFA

Column: 41467_2024_53531_MOESM4_ESM.xlsx-supplemental_figure_16-Unnamed_1; 41467_2024_53531_MOESM4_ESM.xlsx-supplemental_figure_16-Unnamed_11
Genes (13): BMP1, CAT, CD59, CTSB, GSS, IL1R2, MIF, MMP9, PDGFB, PRDX1, PTGES, SOD1, VEGFA
